Source: Rummagene, which extracts columns of genes from supplementary tables. Genes are given as human symbols even where the study used another organism, and not in the table's order.

Genes (6): CYP2C19, CYP2D6, CYP2C9, CYP2C8, CYP2B6, CYP1A2
Column: EMS194242-supplement-Supplementary_Materials.pdf-18-Unnamed_0

Paper: PMC7615677
